Source: Rummagene, which extracts columns of genes from supplementary tables. Genes are given as human symbols even where the study used another organism, and not in the table's order.

Genes (5): F2 F3 F7 F8 F9
Column: polymers-14-03621.nxml--Formulations
Caption: **Table 1**  Description of the formulations used in the studiesF1F2F3F4F5 *F6 *F7F8F9

Paper: PMC9459893
